Paper: PMC13562643 (part 3 of 3)
Source: Rummagene, which extracts columns of genes from supplementary tables. Genes are given as human symbols even where the study used another organism, and not in the table's order.

Column: 44321_2026_484_MOESM3_ESM.xlsx-RhabdoidDownReg_Centralities-Symbol
Genes (706): PCCA, SEPHS2, SERPINC1, EPB41L5, COX4I1, SLC36A2, GLDC, SLC5A2, UGT1A9, RIDA, GOT1, UAP1L1, SLC12A6, ASS1, PRKAA2, STX7, TNFRSF14, CLSTN1, DNAJC11, ATP5F1E, MRPS27, ATP5ME, ATP6V1A, SELENOO, MPC1, SLC47A1, MAPK1IP1L, NDUFV1, NARS2, GLB1, ANK3, APOOL, WDR6, ITGA1, CDH16, KCNJ1, RAB11FIP2, ATP5F1B, THBS1, PDHB, COX5B, UBE2K, GOT2, AMN, FASTKD5, F9, SLC7A9, BGN, CDC50A, DAZAP2, INSR, UGT1A3, NAGA, RDH11, ENTPD5, GM2A, EPB41L3, ACOX1, MSRA, QDPR, MT-ATP8, NDUFAF5, HSPA12A, CHP1, C9, NDUFA11, PLEKHA7, GCDH, MIB1, SDC1, SETD2, ACOT2, DHTKD1, ACOX2, OGN, NDUFB10, TST, PTEN, LRPPRC, AGXT2, SLC39A5, PCBD1, ACO2, NDUFA12, ANAPC16, ATP6V0C, SPTBN1, ALB, SLC22A13, NDUFB3, SLC27A2, ACAD8, DYNLT3, WDR74, LETM1, ISCU, CRYL1, APOO, COA6, CAT, VPS4B, ALDH8A1, ATP6V1E1, SLC16A9, MT-ND4L, GLUD1, ATP5PO, COX7A2, PCK2, DBI, ABCD3, HPD, PRKACB, PFKM, GLRX5, SYNE2, FBP1, NDUFA10, PEPD, SFRP1, MICU2, NFIC, PKLR, MTARC2, PLG, CD8A, SLC30A9, NNT, OPLAH, PPARGC1A, PCYOX1, FGF9, PDLIM2, PRKCD, MDH1, ATP1B1, HSP90AA1, MT-ND2, CLDN10, F11, PRDX3, CLIC4, VWA8, CTNNB1, TRIP11, GAL3ST1, ECI1, GUF1, HNF1B, UGT2B7, PPM1A, GFER, COL27A1, SLC22A11, YES1, AASS, BBOX1, SLC16A4, ATP6V1C1, SORD, MMUT, DCXR, ECHS1, ETFB, GFM1, LGMN, TMBIM6, AUH, SELENOP, GABARAPL1, FBP2, PSMB5, ATP6V0D1, XPNPEP2, NID2, PEBP1, SNRK, MARS2, ETFDH, UGT1A10, EHHADH, MT-CO2, GBA2, HADHB, BAG1, ANXA7, SLC16A2, LAMP1, BIN1, CDH2, NDUFS1, MT-ND5, CKMT1B, PCGF2, TXNRD2, ANPEP, C5, COL4A2, AFG3L2, AK3, CISD1, PATJ, SNX1, FABP3, ATP5IF1, SLC34A1, UGT1A7, SOD3, SLC13A3, GOLGA4, NDUFA5, DBT, PFKFB2, FECH, COQ8A, ATP6V1D, ARHGAP5, AOX1, DLD, ZNF503, ATP6V0D2, ATP5F1A, TPMT, DYNLL2, ESRRG, SLC22A7, PARD6B, SDHD, C7, ADD1, DMTN, ATP6V1B2, RAB3IP, FTCD, ACE, NDUFV3, GATD3, SLC25A4, GGT1, PHYH, PNPO, UQCRC1, ESRRA, CXCL12, GADD45A, GK, SLC22A8, RAB11FIP3, SORBS3, AGT, DHRS4, NOX4, FABP1, SDHA, NDUFB6, TNS1, STAM2, PFKL, A2M, ACSL1, CTSZ, SOD1, GLYATL1, AZGP1, TBC1D1, SLC12A3, HADHA, HACD3, FNIP2, GNS, RPL15, ALAD, SLC30A2, BDH2, PALLD, ALDH1L2, AKR7A3, PCCB, SLC4A4, MYH10, PBX1, HIP1R, ATP6V1G1, RRAGD, TUBB4A, RBP4, TLN2, ENPEP, UGT1A1, LDHB, RSAD1, UQCRFS1, MT-ND3, KIF5B, SCLY, EPCAM, HGD, STON2, FZD4, NDUFC2, BCKDHA, ARG1, SCNN1A, FDX1, GPD1L, SLC12A1, LYPLAL1, AMOT, SPCS1, HOXA5, COQ9, AGMAT, COL4A4, SLC25A3, UBB, SCO2, ATP6V1H, IQGAP2, CGNL1, ANXA11, CLDN8, ASPN, PDHA1, THY1, CYP4F3, PAH, LAMC1, PIPOX, SARDH, IMPA2, SLC13A1, NDUFA8, QPRT, AKR7A2, NTN4, PDZRN3, HIF1A, AIF1L, OSBPL8, CALM1, SLC6A19, CKB, ERBIN, VPS51, ADD3, COL1A2, MIOX, AFMID, ACE2, TSPYL1, GSTA1, CAB39, NAT8, NDUFS5, GNA11, FOXO1, SPTBN2, MT-CO3, BPHL, NDUFS8, ISCA2, SUOX, ATP5MK, ACADSB, SLC34A3, ALDH6A1, COXFA4, DSG2, GATA3, CA2, ARHGEF12, LRBA, ACADM, ACP5, APP, MCEE, NDUFS4, GLA, NDUFB9, HSDL2, GPD1, CKMT1A, HINT2, GATM, UQCRQ, KIF3B, SERPINA5, PUM3, ASPDH, EGF, D2HGDH, AOC1, ALDH5A1, UQCRB, AGPAT3, CYCS, PSMB6, DSP, CTSA, TIMM29, GALM, PTMS, SDSL, KCNAB2, FHIT, ATP5PB, DNAJB12, COX8A, AQP2, PDK2, NDUFB11, PPARA, HMGCL, PTPN13, C8B, HAGH, COL4A3, RENBP, PAPLN, APLP2, SLC16A7, UGT1A8, KL, AMBP, HOGA1, MCCC2, FXYD2, PAX8, COX7A2L, SLC22A6, SLC17A1, REXO2, OGDH, FOXRED1, CHDH, ACAA1, CLU, NEK9, CYP4F2, IFT43, TTR, PTH1R, SUCLG2, ADH5, FAHD2A, GPT2, PLPBP, LHPP, KIAA1191, NDUFA9, SLK, OGA, PRELP, ECI2, CHCHD10, GCHFR, AFF1, IQSEC1, GGT6, ASAH1, NEU1, MOCS2, H2AZ2, UGT1A5, NR4A1, MME, ALDH1L1, COX7B, LAMA5, EPHX2, COX7C, TRPM7, SLC5A12, CPVL, GPT, SGPP1, RALBP1, CLMN, VTI1B, AHCYL1, SLC8A1, ATP5MC3, MRPL19, PCK1, CYP51A1, SORL1, WNK1, GSTM3, MT-CYB, PNISR, ALDH3A2, DEPTOR, G6PC1, DDAH1, LAMB1, EPB41L1, MAPRE3, NAGLU, LDLRAP1, PPM1K, SEC62, AQP7, OGDHL, DNAJC19, MOB1A, BTD, GSTA2, SLIT2, L1CAM, MRPL50, ADHFE1, TBC1D10A, NDUFA2, COQ5, GNAI1, CDH1, SOCS6, IDH2, UQCRC2, ECHDC1, ATP6V0A1, CYP4A11, CLDN16, HSPG2, OAT, MTCH2, SLC9A3, IVD, TMPRSS2, GNAQ, SLC30A4, AK4, STX3, TBC1D4, KTN1, PICALM, DDX24, GPHN, CLCN5, ATP6V1B1, ETFA, SLC22A12, APOE, HIBCH, SUCLG1, DARS2, ADCY4, DIO1, SORT1, MOB1B, FTL, ARSB, XYLB, SAP18, GPX3, ALDH1B1, DPT, APOC3, AMT, CPT1A, PSAT1, ATP5MG, AIFM1, GGCT, COL1A1, NDUFB2, COX6C, LAMTOR5, GLYCTK, SAT2, NHERF4, LDHD, SHMT1, PLEKHA6, ATP6V1F, PDZK1, CUBN, MT-ATP6, ATP5F1C, ACY1, SLC25A5, NDUFAF3, ATP5F1D, UGT1A6, FUCA1, SSX2IP, AQP1, CERS2, DCDC2, PLXNB1, HAO2, NEDD4L, KGD4, ACOT13, RNF11, NDUFB8, NDUFA6, FH, GALT, NPR3, BCKDHB, SLC3A1, CFDP1, SLC1A1, NDUFB4, DLST, APOA4, ASRGL1, UGT1A4, SLC43A2, CPT2, HIGD1A, BAP1, SLC25A25, PHGDH, NIPSNAP1, PALS1, NHERF1, PRKAB1, GPAT3, NDUFS2, SLC26A1, FRK, AKR1A1, BCAM, NDUFB5, BSG, MT-ND4, ANK2, NUBPL, MYO6, MPC2, MT-ND6, SLC47A2, SLC3A2, DAO, MT-CO1, BAIAP2, COX6B1, NCOA4, FXYD6-FXYD2, IGF1R, PNRC2, LRP6, SLC9A1, CLDN2, TKFC, ALPL, ATP6V0A4, ABAT, NDUFS6, UQCRH, L2HGDH, SLIRP, DAB2, TAF9B, NDUFA13, ALDH4A1, PRKD1, UMOD, ITGA6, PDZD8, NDUFB1, PRLR, MICU1, PNN, SELENBP1, LGR4, HSPA2, ACAT1, RNF185, HEXB, SLC7A8, HOXD4, SLC4A1, DDC, SLC7A7, PKP4, WDFY3, CTH, BHMT, VAMP2, ADH6, NID1, NEMF, PRODH2, KIFC3, COL18A1, H1-0, BHMT2, MT-ND1, GRHPR, COX5A, HMGCS2, CRYM, PDZK1IP1, NDUFV2, NDUFS3, ATP5PD, ATP1A1, SGK2, ATP5PF, ACO1, ACSL4, CLCNKB, DSTN

Column: 44321_2026_484_MOESM3_ESM.xlsx-HighUpReg_Modules-Unnamed_1
Genes (26): P4HB, IGF2BP3, UBE2I, FAF2, HDAC3, SLC2A1, TAP1, LMAN1, ICAM1, CASP8, MCM3, CAV1, TRA2B, AHR, YWHAZ, STAT6, EGLN3, HSP90AB1, LMNB1, PPIB, GAPDH, RANGAP1, ANXA2, EIF6, LGALS1, SCARB1

Column: 44321_2026_484_MOESM3_ESM.xlsx-HighUpReg_Modules-Unnamed_2
Genes (26): SERPINE1, RPL3, MMP14, PTPN1, TAP2, PGK1, IGF2BP2, HNRNPA1, MCM5, VIM, ERGIC1, SUMO1, YWHAG, CDC37, P4HA2, LBP, S100A10, STAT1, SLC5A1, UBE2D2, LGALS3, CCND1, H1-5, PDIA4, RAN, NR3C1

Column: 44321_2026_484_MOESM3_ESM.xlsx-HighUpReg_Modules-Unnamed_3
Genes (26): DFFB, YWHAH, MCM7, PSMB9, UBA2, IRF4, MDM2, BIRC3, HSP90B1, CAV2, EGFR, CKAP4, ANXA5, ARL6IP5, CRTAP, RANBP1, STAT2, PKM, AHNAK, CDK6, SAA1, GTPBP4, HK2, HNRNPAB, YTHDC2, EDN1

Column: 44321_2026_484_MOESM3_ESM.xlsx-HighUpReg_Modules-Unnamed_6
Genes (21): CAPNS1, S100A2, CD44, KPNA6, CDCA2, FEN1, BST2, RPL23, ALDOC, APOB, PSMB10, C3, PPM1G, IRX3, FUS, PLOD3, ERO1A, TRADD, TICAM2, SLC16A3, CD109

Column: 44321_2026_484_MOESM3_ESM.xlsx-HighUpReg_Modules-Unnamed_7
Genes (16): ADM, PGF, PGAM1, COLGALT1, RBM3, H3-3A, NASP, RPL7, DDX60, ANXA4, CAVIN3, MARCKS, AHNAK2, PCYT1A, APOL1, KPNA4

Column: 44321_2026_484_MOESM3_ESM.xlsx-HighUpReg_Modules-Unnamed_9
Genes (9): IFIT3, DPP9, SERPINH1, PDLIM1, RPL8, SNRPG, PFKP, APOF, RCN1

Column: 44321_2026_484_MOESM3_ESM.xlsx-HighUpReg_Modules-Unnamed_10
Genes (8): GPI, PDCD5, PLOD2, NUCLEOLIN, CMPK2, PML, XPOT, PDIA6

Column: 44321_2026_484_MOESM3_ESM.xlsx-HighUpReg_Modules-Unnamed_11
Genes (5): PRDX4, NPM1, SND1, NPEPL1, CHTOP

Column: 44321_2026_484_MOESM3_ESM.xlsx-HighDownReg_Modules-Unnamed_1
Genes (30): CYP4A11, ATP6V1E1, PDHA1, PDHB, UQCRC1, APOE, CAT, PPIF, ALDH4A1, ECHS1, GLDC, CDH16, COX6B1, LYPLAL1, ALDH1B1, BPHL, SLC4A4, SAT2, FABP1, SLC25A4, PDZK1, AQP2, COL4A2, MRPS7, SERPINC1, HSP90AA1, ANPEP, GLB1, ATP5F1A, EPB41L1

Column: 44321_2026_484_MOESM3_ESM.xlsx-HighDownReg_Modules-Unnamed_2
Genes (30): SARDH, GLYATL1, PDZK1IP1, ATP5F1B, NEU1, EPB41L3, GFM1, ACAA1, SUCLG2, TST, APP, MIOX, RUVBL1, FABP3, ACE, SLC9A3, CYP4F2, AIFM1, SLIRP, ATP6V1G1, LAMB1, MTCH2, LDHB, UQCRC2, FTCD, SORD, SLC12A3, DHRS4, F9, SLC25A5

Column: 44321_2026_484_MOESM3_ESM.xlsx-HighDownReg_Modules-Unnamed_3
Genes (30): FASTKD5, ATP5F1C, ATP6V1H, NDUFS2, L2HGDH, ALDH3A2, HIF1A, KL, SLC17A3, MRPS23, AGMAT, ABAT, CLCN5, AGT, PPARGC1A, RPL15, SUCLG1, CTH, MYO6, C9, VTN, GATM, DARS2, GALM, COL18A1, HSDL2, ACOX1, SLC12A1, ERBB4, UGT2B7

Column: 44321_2026_484_MOESM3_ESM.xlsx-HighDownReg_Modules-Unnamed_6
Genes (18): UGT1A1, NDUFS8, OAT, DAO, MRPL19, C6, ENG, SORT1, ACAT1, CHDH, GLYCTK, MT-CO3, APOC3, CTSA, DLST, USP19, ATP6V1D, KCNJ1

Column: 44321_2026_484_MOESM3_ESM.xlsx-HighDownReg_Modules-Unnamed_7
Genes (16): UBB, CGNL1, SHMT1, MMUT, GNAI1, ATP6V1F, EGF, ASPDH, AMBP, NDUFA2, KGD4, HMGCL, MT-ND4, HADHA, UGT1A8, HIGD1A

Column: 44321_2026_484_MOESM3_ESM.xlsx-HighDownReg_Modules-Unnamed_8
Genes (12): ACOX2, DBT, NDUFA12, MT-ND1, WNK1, PRLR, MRPL37, ATP6V1B2, PCK2, XPNPEP2, TTR, UGT1A10

Column: 44321_2026_484_MOESM3_ESM.xlsx-HighDownReg_Modules-Unnamed_9
Genes (8): ATP6V1A, MT-CO1, CLCNKB, UGT1A4, PLG, NDUFS6, ETFB, MDH1

Column: 44321_2026_484_MOESM3_ESM.xlsx-HighDownReg_Modules-Unnamed_10
Genes (6): ATP6V0D1, AFMID, NDUFB9, UGT1A5, ACADM, MT-ND2

Column: 44321_2026_484_MOESM3_ESM.xlsx-HighDownReg_Modules-Unnamed_11
Genes (5): GCDH, NDUFB11, UGT1A7, IDH2, MT-ND4L

Column: 44321_2026_484_MOESM3_ESM.xlsx-HighDownReg_Modules-Unnamed_12
Genes (5): MT-ND3, OGDHL, ACADSB, UGT1A3, NDUFV1

Column: 44321_2026_484_MOESM3_ESM.xlsx-LowUpReg_Modules-Unnamed_2
Genes (7): DES, YWHAZ, CAVIN1, PSMB8, NPM1, H2AC6, NASP

Column: 44321_2026_484_MOESM3_ESM.xlsx-LowDownReg_Modules-Unnamed_1
Genes (10): MRPL19, OAT, AQP2, NDUFS2, ATP6V1D, CDH16, MT-ATP6, SUCLG2, ECI2, EPCAM

Column: 44321_2026_484_MOESM3_ESM.xlsx-LowDownReg_Modules-Unnamed_2
Genes (10): SLC12A3, SUCLG1, ASS1, NDUFV2, ACOX1, MT-ATP8, MRPL13, MIOX, THY1, ATP6V1H

Column: 44321_2026_484_MOESM3_ESM.xlsx-LowDownReg_Modules-Unnamed_3
Genes (10): PEPD, ALB, ATP6V1F, MRPS22, NDUFS3, HAO2, FTCD, SLC12A1, MT-CO1, KL

Column: 44321_2026_484_MOESM3_ESM.xlsx-LowDownReg_Modules-Unnamed_9
Genes (5): NDUFA9, CLCNKB, ATP6V0D2, ALDH6A1, MT-CYB

Column: 44321_2026_484_MOESM3_ESM.xlsx-RhabdoidUpReg_Modules-Unnamed_1
Genes (30): C1R, TICAM2, LCP2, HORMAD1, TYROBP, EFTUD2, HSP90AB1, CXCL1, BIRC3, CAV1, STAT1, SAA1, CD96, KPNB1, CORO1A, CASP8, P4HA2, SLC2A1, SND1, GZMH, GRIN2B, CAVIN1, ASPH, UBE2I, MYH1, TRIP13, ITGB2, GNG4, LMNB1, ALDOA

Column: 44321_2026_484_MOESM3_ESM.xlsx-RhabdoidUpReg_Modules-Unnamed_2
Genes (30): STAT2, PLXNC1, GNB4, PTPRC, ALDOC, NAP1L1, C1S, ARPC1B, FAS, RAN, SUMO1, LIN7B, CCNA2, VSIG4, PRKCSH, APOB, VAV1, MYL1, FABP4, BTN3A1, CRTAP, TIGIT, STING1, LRRC59, CSK, IGFALS, SPO11, CCL4, IGF2BP3, ANXA2

Column: 44321_2026_484_MOESM3_ESM.xlsx-RhabdoidUpReg_Modules-Unnamed_3
Genes (30): TAP1, UBA2, SEMA3A, HLA-DOB, GANAB, LPA, TRIM21, LCP1, CDK3, S100A10, PTPN1, MS4A2, RPL10A, ACTN3, RCC1, STAG3, CHRM2, GZMA, P3H1, IGF2BP2, ACLY, PROCR, IL38, LRP1, VIM, SLC1A2, CD68, MAP4K4, C3, PLK2

Column: 44321_2026_484_MOESM3_ESM.xlsx-RhabdoidUpReg_Modules-Unnamed_6
Genes (27): NAMPT, ADCY2, PDLIM7, MCM7, PYGL, CALR, STIM1, RPL7, TES, RUNX1, DPYSL3, EME1, TP63, EZH2, KPNA3, CACNG8, C1QC, SCARB1, COLGALT1, NCKAP1L, HLA-B, LAT2, MCHR1, TGM2, CCL20, KLK13, HMGA1

Column: 44321_2026_484_MOESM3_ESM.xlsx-RhabdoidUpReg_Modules-Unnamed_7
Genes (23): FETUB, CACNA2D4, GYS1, MTNR1B, KCNMA1, PSMB8, PLK1, ANXA1, BBC3, FN1, RRBP1, KIR2DL1, HSP90B1, EFNA5, ARHGDIB, ACKR2, SEMA4B, TEX11, PLOD1, RPL12, MSH6, YWHAG, DFFB

Column: 44321_2026_484_MOESM3_ESM.xlsx-RhabdoidUpReg_Modules-Unnamed_8
Genes (22): IGF2BP1, EPHA6, PSMB9, RELN, PLOD2, TMEM214, ITGA5, ANAPC1, RPS25, SPHKAP, PFKP, SEC24D, S100A7, KIR2DL4, GNAO1, IHO1, CASP3, DCBLD2, S100A11, PCNA, HEPACAM, YWHAZ

Column: 44321_2026_484_MOESM3_ESM.xlsx-RhabdoidUpReg_Modules-Unnamed_9
Genes (18): PIK3CG, KLRC4, RGS20, S100A12, MYO1A, SAMHD1, HGF, RPS4X, CAVIN3, TOP1, YWHAQ, SEC24A, FKBP10, HMGA2, AHNAK2, PKM, HMMR, MED24

Column: 44321_2026_484_MOESM3_ESM.xlsx-RhabdoidUpReg_Modules-Unnamed_10
Genes (14): H6PD, RPS6, SIRPA, RRM2B, PDE1B, TRADD, CA9, PIP5KL1, DARS1, LBP, PDIA3, OAS3, FANCI, SERPINH1

Column: 44321_2026_484_MOESM3_ESM.xlsx-RhabdoidUpReg_Modules-Unnamed_11
Genes (14): PPIB, COL5A1, POLD1, SIGLEC14, IFIT5, TIMP1, IRS4, YARS1, SLC16A3, CDC6, HK3, RPL23, ANXA4, ENTPD3

Column: 44321_2026_484_MOESM3_ESM.xlsx-RhabdoidUpReg_Modules-Unnamed_12
Genes (12): SERPINB1, RNASEH2A, PLAUR, KLRC1, RIGI, HK2, RGS8, RPLP0, CANX, COL6A2, BUB1, NUP43

Column: 44321_2026_484_MOESM3_ESM.xlsx-RhabdoidUpReg_Modules-Unnamed_13
Genes (12): CCL18, PEA15, NASP, ITPR3, TOP2A, PDIA4, BST2, XPOT, COL6A6, RPL8, SERPINE1, ENO2

Column: 44321_2026_484_MOESM3_ESM.xlsx-RhabdoidUpReg_Modules-Unnamed_14
Genes (9): DGKI, DDX60, ATM, ELANE, NUCLEOLIN, NME1-NME2, CD44, PDIA6, BIRC5

Column: 44321_2026_484_MOESM3_ESM.xlsx-RhabdoidUpReg_Modules-Unnamed_15
Genes (8): MET, PMM2, DPP9, MCM4, IFI35, FAF2, NPM1, DGKB

Column: 44321_2026_484_MOESM3_ESM.xlsx-RhabdoidUpReg_Modules-Unnamed_16
Genes (7): CALU, MX1, FOXM1, NPEPL1, RPL23A, PML, LAMA4

Column: 44321_2026_484_MOESM3_ESM.xlsx-RhabdoidUpReg_Modules-Unnamed_17
Genes (7): VWF, MKI67, SP100, SAMD9L, MGAM2, RPL27, DDOST

Column: 44321_2026_484_MOESM3_ESM.xlsx-RhabdoidUpReg_Modules-Unnamed_18
Genes (7): NCOR2, RPS12, LMAN1, PFKFB4, CDC25A, CD38, OAS1

Column: 44321_2026_484_MOESM3_ESM.xlsx-RhabdoidUpReg_Modules-Unnamed_19
Genes (7): RPS14, RPN1, ESPL1, ITGA4, GFPT2, RECQL, TAPBP

Column: 44321_2026_484_MOESM3_ESM.xlsx-RhabdoidUpReg_Modules-Unnamed_20
Genes (6): CDC25C, SI, CMPK2, RPLP2, ERO1A, ITGA10

Column: 44321_2026_484_MOESM3_ESM.xlsx-RhabdoidUpReg_Modules-Unnamed_21
Genes (5): ATP2A2, TRIM22, RPS26, TLR2, CLSPN

Column: 44321_2026_484_MOESM3_ESM.xlsx-RhabdoidUpReg_Modules-Unnamed_22
Genes (5): CDCA2, CSF1, DTX3L, RPS8, HYOU1

Column: 44321_2026_484_MOESM3_ESM.xlsx-RhabdoidUpReg_Modules-Unnamed_23
Genes (5): SNU13, ITGB7, PRDX4, CDC25B, UBA7

Column: 44321_2026_484_MOESM3_ESM.xlsx-RhabdoidUpReg_Modules-Unnamed_24
Genes (5): NOP56, VEGFC, GBP1, TCF19, RCN1

Column: 44321_2026_484_MOESM3_ESM.xlsx-RhabdoidUpReg_Modules-Unnamed_25
Genes (5): MARCKS, PGF, FBL, SKA3, PSMB10

Column: 44321_2026_484_MOESM3_ESM.xlsx-RhabdoidUpReg_Modules-Unnamed_26
Genes (5): DERL1, TGFBI, IRF1, KPNA2, MYBBP1A

Column: 44321_2026_484_MOESM3_ESM.xlsx-RhabdoidDownReg_Modules-Unnamed_1
Genes (48): D2HGDH, C5, FBP1, ALDH1B1, CA2, HIP1R, NEDD4L, TXNRD2, ACE2, LAMA5, OGDH, PDHA1, UQCRC1, GPX3, SLC3A2, ATP6V1E1, OAT, FOXO1, PRKACB, GFM1, PRKAA2, ALDH4A1, EPB41L3, AFMID, SDSL, SUCLG2, NHERF1, LRP6, CDH2, PDZK1, ACO1, SLC25A4, ANK3, GPD1L, SERPINC1, MT-CYB, AIFM1, UGT2B7, COQ8A, ALB, CAT, FABP1, GLA, SLC22A6, AMOT, ADD1, AQP2, BSG

Column: 44321_2026_484_MOESM3_ESM.xlsx-RhabdoidDownReg_Modules-Unnamed_2
Genes (48): L2HGDH, ACY1, PALS1, DARS2, UQCRC2, GSTM3, HIF1A, COL1A1, HSPA12A, SLC25A5, MAPRE3, SLC22A8, UBE2K, GLRX5, HEXB, GCHFR, NNT, SLC7A8, PRDX3, ACSL1, SLC8A1, CYP4A11, ALDH3A2, ATP6V1G1, PICALM, MRPS27, PRKAB1, UQCRH, ACE, LAMP1, ITGA6, C7, KL, LDHB, SLC12A3, A2M, CTNNB1, TKFC, SLC4A4, COQ5, FBP2, GLDC, SFRP1, DLST, DHRS4, APOA4, CTH, TBC1D10A

Column: 44321_2026_484_MOESM3_ESM.xlsx-RhabdoidDownReg_Modules-Unnamed_3
Genes (48): SLC12A1, PCK2, C9, FH, PATJ, RNF185, AUH, FZD4, LDHD, QDPR, ADD3, BHMT2, COL1A2, COX7C, AGT, ETFA, SLC9A3, ASRGL1, PLEKHA6, PAX8, SLC7A9, MME, SLC47A1, SLC17A1, GLB1, APOC3, ANK2, CPT1A, SEPHS2, GPD1, LETM1, VAMP2, HSDL2, PNN, ECI2, SHMT1, PLG, ATP6V1H, TBC1D1, SDC1, AKR1A1, SLC16A4, FECH, KGD4, ADH5, RPL15, AOX1, PDHB

Column: 44321_2026_484_MOESM3_ESM.xlsx-RhabdoidDownReg_Modules-Unnamed_6
Genes (39): FTCD, CPT2, LRBA, PPARGC1A, ATP6V1D, FASTKD5, MT-ND6, UBB, COL4A4, KIAA1191, SLC22A12, FUCA1, ABAT, TPMT, DBI, KCNJ1, SPTBN1, NID1, GUF1, GNAQ, NDUFS3, FDX1, SLC3A1, CLU, ASPDH, AGPAT3, GLYCTK, PFKFB2, EPCAM, GSTA2, RBP4, DSTN, DIO1, LAMTOR5, HACD3, PARD6B, CHP1, DLD, DAO

Column: 44321_2026_484_MOESM3_ESM.xlsx-RhabdoidDownReg_Modules-Unnamed_7
Genes (33): ATP6V1C1, NIPSNAP1, NDUFS8, CRYL1, SELENOP, ALDH1L2, ECI1, NDUFC2, ENPEP, UGT1A1, BIN1, TLN2, HMGCL, SLC7A7, SLC25A25, SERPINA5, MYH10, ACO2, GGT6, NAGA, CLCNKB, ISCA2, NAT8, HNF1B, PFKL, SLC22A11, PCYOX1, ECHS1, PDZD8, SCNN1A, RRAGD, PPARA, HSPG2

Column: 44321_2026_484_MOESM3_ESM.xlsx-RhabdoidDownReg_Modules-Unnamed_8
Genes (14): UGT1A8, SLC34A3, SORL1, LAMB1, ACSL4, ATP6V1F, PCK1, ACAA1, CTSA, EPHX2, ATP5F1A, OGDHL, MT-CO3, ALDH1L1

Column: 44321_2026_484_MOESM3_ESM.xlsx-RhabdoidDownReg_Modules-Unnamed_9
Genes (11): ATP5F1B, G6PC1, ACOX1, UGT1A10, MT-ND4, SORT1, MDH1, PSAT1, ACOX2, COL4A2, ATP6V1B2

Column: 44321_2026_484_MOESM3_ESM.xlsx-RhabdoidDownReg_Modules-Unnamed_10
Genes (9): HAO2, MT-ND1, PEPD, ATP6V1A, AMT, ATP5F1C, UGT1A4, COL18A1, PCCA

Column: 44321_2026_484_MOESM3_ESM.xlsx-RhabdoidDownReg_Modules-Unnamed_11
Genes (8): ATP5F1D, MT-ND2, BGN, ATP6V0D1, UGT1A5, PCCB, AGXT2, SLC27A2

Column: 44321_2026_484_MOESM3_ESM.xlsx-RhabdoidDownReg_Modules-Unnamed_12
Genes (8): GPT, ATP5PB, BCKDHA, THBS1, ATP6V0A4, MT-ND4L, UGT1A7, ABCD3

Column: 44321_2026_484_MOESM3_ESM.xlsx-RhabdoidDownReg_Modules-Unnamed_13
Genes (6): IDH2, IVD, UGT1A3, MT-ND3, ATP6V0C, NDUFA2

Column: 44321_2026_484_MOESM3_ESM.xlsx-RhabdoidDownReg_Modules-Unnamed_14
Genes (5): NDUFA12, MT-ND5, ATP6V0D2, ACAT1, ALDH5A1

Column: 44321_2026_484_MOESM3_ESM.xlsx-RhabdoidDownReg_Modules-Unnamed_15
Genes (5): NDUFS6, MT-ATP6, ATP5MC3, SOD1, HADHA

Column: 44321_2026_484_MOESM3_ESM.xlsx-RhabdoidDownReg_Modules-Unnamed_16
Genes (5): NDUFB9, MT-ATP8, ACADSB, FNIP2, GLUD1
